Source: Rummagene, which extracts columns of genes from supplementary tables. Genes are given as human symbols even where the study used another organism, and not in the table's order.

Genes (16): HDAC2, SIRT1, SIRT7, HDAC1, HDAC10, HDAC9, HDAC6, HDAC7, SIRT6, HDAC5, ARCN1, HDAC11, HDAC3, HDAC8, HDAC4, SIRT2
Column: main.nxml-Table_1-HDAC_type

Paper: PMC11396065
